Paper: PMC10933956
Gene lists read by software from the paper's tables and supplementary files (Rummagene). Names were converted to human gene symbols, whatever the organism studied; row order is not kept.

Column: molecules-29-01082.nxml-Table_1-No; molecules-29-01082.nxml-Table_2-Compounds
Genes (8): C12orf57, C2, C3, C4A, C5, C6, C7, C9
